Paper: PMC4351973
Gene lists read by software from the paper's tables and supplementary files (Rummagene). Names were converted to human gene symbols, whatever the organism studied; row order is not kept.

Column: 12917_2015_366_MOESM1_ESM.xlsx-981_variants-Gene_symbol
Genes (476): ABCB11, ABCB5, ADAM12, ADAM15, ADAM7, ADAMTS10, ADAMTS12, ADAMTS5, ADAMTS7, ADAR, ADGB, ADGRG7, AGAP2, AHCTF1, AKAP12, AKAP6, AKAP9, ALB, AMFR, AMT, ANAPC4, ANKIB1, ANKRD50, ANKRD52, ANO6, ARAP1, ARHGAP9, ARL1, ARMC2, ASAP3, ASPH, ASXL3, ATAD5, ATF1, ATG14, ATM, ATP1A1, ATP23, ATP6V1G2, ATXN1, AVIL, AZI2, B4GALNT4, BAHCC1, BANF1, BPIFA1, BPIFB1, BPIFB2, BPIFB3, BPIFB6, BSDC1, BSPRY, C1orf87, CACNA1S, CACUL1, CALCRL, CAMSAP2, CARF, CASC3, CATSPERD, CC2D1B, CC2D2B, CCDC171, CCDC38, CCDC61, CCDC7, CCDC85C, CD46, CD53, CDC42EP1, CDK2, CDK4, CDO1, CDRT4, CEMIP, CEP162, CEP164, CEP83, CEP85, CERK, CFAP20DC, CFI, CGN, CHD2, CIITA, CNST, COQ8A, COX15, CP, CPLANE1, CPLANE2, CPNE6, CRYGD, CSRNP2, CYB5R1, CYTH4, DCAF5, DCLRE1A, DEGS2, DENR, DIRAS2, DMAC2L, DMBT1, DNAH14, DNAI1, DNASE2B, DPCD, DPP3, DTNBP1, DYNC1H1, DYTN, ECT2L, EIF2B3, EIF3A, EIF3K, EIF4G1, ELL3, ELMO2, ENHO, ENPP6, EPB41L3, ERC1, ESPL1, ESRRB, EVL, EXO1, EXOC1, EXOC8, EXOSC7, FAAP100, FANCA, FARP1, FAT3, FBN1, FBN3, FBXL2, FBXO40, FHAD1, FIRRM, FKBP6, FMOD, FOLH1, FOXP2, FRMD4A, FSCN2, GAL3ST4, GCA, GDPGP1, GHR, GIGYF1, GLB1L3, GLE1, GNL3L, GOLGA4, GOLM1, GPC2, GPR20, GPR75, GRHL3, GSDMB, GSE1, GTF2B, HACE1, HASPIN, HAUS5, HDHD3, HECW1, HINFP, HLCS, HMCN1, HMOX1, HNRNPH1, HOXD1, HPS1, HSPB8, IDH3B, IFI27, IFT172, IGF2, IGFALS, IGLL1, IGSF23, INAVA, INSC, IPO11, ISM2, IST1, ITFG2, ITGB8, ITIH1, JAKMIP2, JARID2, JMJD1C, JMJD6, KANSL1L, KCNB1, KCNH4, KCNH8, KCTD3, KCTD5, KDM1B, KDM5B, KIAA1549, KIAA1755, KIF13A, KIF14, KIF26A, KLHL1, KLHL29, KMT2C, KRTCAP3, LETMD1, LIPJ, LMF2, LMNTD2, LONP1, LOXHD1, LPCAT2, LRCH4, LRGUK, LRIG3, LRP2, LRRC7, LXN, LZTS2, MAN2A2, MAN2B1, MAP3K1, MAP9, MAPK8IP3, MAST4, MBOAT7, MC5R, MEGF11, MEIS3, METTL14, MFAP5, MFSD6, MGAT4C, MIB2, MICAL1, MITF, MMP23B, MMRN2, MOG, MRO, MROH9, MRTFA, MSL3, MTPAP, MTSS1, MUC19, MYB, MYH15, MYL7, MYO18A, MYO18B, NAA15, NCAPH2, NCKAP1L, NCOA2, NCOA6, NEB, NEFH, NEIL2, NFAT5, NFKBIZ, NHSL1, NID1, NLRC4, NLRP8, NOP56, NOVA2, NOX4, NPAS4, NR1D1, NRIP1, NRIP2, NRL, NUBP2, NUP205, NYNRIN, OAZ3, OGA, OPRD1, OR10S1, OR4D11, OR6C2, OR8D2, OR9A4, ORC1, OSGIN2, OSMR, P3H4, PALB2, PCARE, PCF11, PCNX4, PCSK7, PDCD6IP, PDE4D, PDE9A, PFDN5, PHF2, PHLPP1, PI4K2B, PIDD1, PIGO, PLA2R1, PLXNB2, PMEL, PMEPA1, PNPLA4, PNRC2, POGZ, POLD3, POLR3F, PPARGC1B, PPIL6, PPP1R14A, PPP6R2, PRDM2, PRDM6, PRPF18, PRX, PSMD3, PSMD8, PTK2B, PTPN22, PTPRN, PYROXD2, QDPR, RAB3C, RAD1, RALGPS2, RAPGEFL1, RASGRF1, RASGRP1, RBM27, RC3H2, RCAN1, REL, RGL3, RHBDF2, RICTOR, RIMS4, RINL, ROBO2, RP1, RPS6KB2, RPTOR, RRAGD, RSBN1, RTKN, RUNDC1, SAP25, SCN7A, SCN9A, SDK2, SEC31B, SEMA6A, SENP5, SENP7, SERINC5, SERPINE1, SETD3, SEZ6, SF3B1, SFRP5, SGCD, SHC4, SHISAL2A, SI, SIM2, SIPA1L2, SLC17A8, SLC37A2, SLC43A3, SLC45A4, SLC46A3, SLC8A3, SLFNL1, SLIT1, SLU7, SMAD5, SMC6, SMG7, SMPD2, SNRPD3, SNTA1, SP110, SPAST, SPATA31H1, SPATA32, SPCS1, SPEF2, SRRM4, ST6GALNAC1, STK32A, STKLD1, SUN1, SV2C, SVOPL, SYMPK, SYNE1, SYNE2, SYNE3, SYT3, TAF9, TCTA, TDRD1, TDRKH, TFB1M, THBS4, TIMELESS, TM6SF2, TMC4, TMEM174, TMEM179, TMEM221, TMEM225, TMEM232, TMPRSS9, TMTC1, TNFRSF11A, TNN, TOGARAM2, TOMM22, TRAPPC12, TRAPPC14, TRIM24, TRIM40, TRIT1, TRPC6, TRPM2, TRPS1, TSFM, TSPAN33, TSSK6, TTC8, TUBGCP6, TUFT1, TYW1, UBAP2, UBASH3A, UBP1, UBR1, UBR5, UNC13A, UNC5D, USH2A, UTP20, WDFY3, WDR72, WIPF2, XCL2, XDH, XPC, XRRA1, YPEL1, YTHDC2, ZBTB48, ZCCHC14, ZER1, ZFP57, ZFP82, ZMAT4, ZNF292, ZNF304, ZNF319, ZNF34, ZNF354A, ZNF354C, ZNF473, ZNF532, ZNF598
